Paper: PMC13555607
Source: Rummagene, which extracts columns of genes from supplementary tables. Genes are given as human symbols even where the study used another organism, and not in the table's order.

Column: v1.xml-TABLE_4-Name
Genes (12): CHEK2 KRAS ABCB1 EGFR MAPK8 MCL1 PIK3CA ERBB4 ERBB3 ERBB2 HSP90AA1 MTOR

Column: v1.xml-TABLE_6-Drugs_Targets
Genes (13): ERBB4 MCL1 ERBB3 MTOR CYP3A4 HSP90AA1 CSF1R KRAS PIK3CA EGFR ERBB2 ABCB1 MAPK8
